Paper: PMC8487109
Gene lists read by software from the paper's tables and supplementary files (Rummagene). Names were converted to human gene symbols, whatever the organism studied; row order is not kept.

Column: 12883_2021_Article_2409.nxml--Gene
Caption: findings of the 33 patients with a confirmed genetic diagnosis are shown in Table **2**  Clinical findings in Finnish patients with genetically confirmed ataxic disordersATXN8/OSPOLGRFC1SACSCACNA1AFXNMT-ATP6/8SAMD9LATMFMRIRARS2mtDNA del
Genes (8): ATM CACNA1A FXN POLG RARS2 RFC1 SACS SAMD9L
